Paper: PMC11641820
Gene lists read by software from the paper's tables and supplementary files (Rummagene). Names were converted to human gene symbols, whatever the organism studied; row order is not kept.

Column: ijms-25-12952.nxml-Table_1-Genes
Genes (6): MYBL2, DUSP14, AHNAK2, GNG10, RBM6, VEPH1

Column: ijms-25-12952.nxml-Table_2-Genes
Genes (5): VEPH1, AHNAK2, RBM6, GNG10, MYBL2
